Paper: PMC3421463
Source: Rummagene, which extracts columns of genes from supplementary tables. Genes are given as human symbols even where the study used another organism, and not in the table's order.

Column: cmar-4-243.nxml--Somatic_gene_mutation
Caption: NRAS, KIT, GNAQ, and GNA11, were found to characterize distinct clinicopathological subtypes of melanoma (**Table 1**)  Molecular drivers in melanomaBRAFNRASKITGNAQGNA11
Genes (5): GNAQ, NRAS, BRAF, GNA11, KIT
